Source: Rummagene, which extracts columns of genes from supplementary tables. Genes are given as human symbols even where the study used another organism, and not in the table's order.

Genes (66): C1QC, SLPI, COL1A1, KRT14, HBB, TPSAB1, SCGB1D2, KRT17, CST1, GZMK, MAGED2, CFD, TAGLN, MS4A1, CCL4, NKG7, IGF2, PLVAP, RPS3A, MT-ND4L, RGS5, COL1A2, IL32, MUCL1, GNLY, TFF1, TFF3, KRT19, COX6C, CHGB, NDRG1, FABP7, CXCL13, CD74, ANKRD30A, CXCL14, ACTA2, PIP, MT1X, TPSB2, CD69, IGFBP7, TSC22D3, SRGN, CD79A, CPA3, MT-CO3, COL3A1, MFGE8, MGP, NOSIP, FABP4, PTGDS, LTB, TNFRSF4, LAG3, APOD, IRF7, SCGB2A2, FTL, CCL5, RAMP2, ZFP36L2, GZMB, IL7R, SPP1
Column: mmc1.docx-0-Unnamed_0

Genes (37): CD74, CHGB, H4C3, IL32, IGF2, MT-ND4L, RPL8, ECRG4, RPL30, BTG2, RPS4X, FOS, MMP7, STMN1, TAGLN, FABP5, PCSK1, B2M, ISG15, PABPC1, KRT17, JUN, APOD, HLA-DRB1, TFF3, SCGB1D2, MUCL1, MT-CO2, TMSB4X, S100A7, TFF1, FDCSP, HBB, TUBA1B, RGS5, ACTA2, HBA2
Column: mmc1.docx-1-Unnamed_0

Genes (19): HMGN2, CKS2, UBE2C, TUBA1B, HMGB1, H2AZ1, PTTG1, TOP2A, H4C3, CDC20, CENPF, BIRC5, TFF3, STMN1, H2AZ2, TUBB4B, HMGB2, TFF1, TUBB
Column: mmc1.docx-2-Unnamed_0

Genes (20): RPS4X, RPL13, RPL12, RPL10, RPL18A, TPT1, RPL19, RPL3, RPL34, RPL10A, RPL11, RPS3A, RPL30, RPLP1, RPL18, RPS18, FTL, EEF1A1, RPL5, RPS9
Column: mmc1.docx-3-Unnamed_0

Genes (19): PHGR1, RGS5, AZGP1, MGP, PRSS23, PIP, SCUBE2, STC2, MDK, SLC40A1, XBP1, TFF3, TAT, AGR2, CHGB, CST3, CXCL13, TFF1, SERPINA1
Column: mmc1.docx-4-Unnamed_0

Genes (20): PABPC1, RPL18A, RPS2, RPS19, S100A1, RPL37A, RPS27, RPS7, FABP5, RPS27A, RPS20, YBX1, RPL30, RPL39, EEF1D, VIM, RPL8, CRABP1, RPS18, RPL37
Column: mmc1.docx-5-Unnamed_0

Paper: PMC12088767
